Paper: PMC11782825
Source: Rummagene, which extracts columns of genes from supplementary tables. Genes are given as human symbols even where the study used another organism, and not in the table's order.

Column: mmc2.docx-4-Name
Genes (8): IL10, MRC1, MSR1, COL1A1, TGFB1, ACTA2, TNF, GAPDH
